Paper: PMC3305579 (part 2 of 2)
Gene lists read by software from the paper's tables and supplementary files (Rummagene). Names were converted to human gene symbols, whatever the organism studied; row order is not kept.

Column: 1471-2164-13-12-S1.XLS-moderate_AD-GeneID
Genes (799): AAK1, ABCD4, ABCG2, ABRAXAS2, ACAT1, ACOT13, ACTN1, ACTR3, ADAM17, ADD3, ADGRB2, ADGRB3, ADGRL1, AFAP1, AGAP2, AGK, AGRN, AIMP1, AIRIM, AK2, AKT3, ALDH7A1, ALG13, ALG6, AMBRA1, AMPD2, ANO3, ANP32A, ANXA5, AP2A2, AP2S1, AP3B1, AP3D1, AP5S1, APOLD1, ARF3, ARHGDIG, ARHGEF10, ARHGEF10L, ARHGEF12, ARHGEF3, ARIH1, ARMCX6, ASCC2, ASIC2, ASNS, ATAD2B, ATF1, ATG12, ATG5, ATP13A2, ATP1A1, ATP1A3, ATP1B1, ATP2B1, ATP2B2, ATP2C1, ATP5F1C, ATP5MC2, ATP5MJ, ATP6V0E1, ATP6V1A, ATP6V1G1, ATP8A2, ATP9B, ATRNL1, B3GAT3, B4GALT5, BABAM1, BAG5, BAIAP2, BAP1, BBS7, BCL11A, BEGAIN, BHLHE40, BHLHE41, BLNK, BMP2K, BNIP1, BPTF, BRCA1, BRD2, BRD7, BSCL2, BSDC1, BSN, BTBD2, C14orf132, C1GALT1, C1GALT1C1, C1orf216, C5, CA11, CAAP1, CABIN1, CABP1, CACNA1I, CACNB2, CACNB3, CADPS2, CALM1, CAMK2A, CAMK2B, CAMSAP1, CAMSAP2, CAP2, CAPNS1, CASD1, CAT, CAV1, CBS, CCDC90B, CCK, CCN1, CCN2, CD302, CDC14B, CDC23, CDH18, CDK14, CDK5R1, CDK5RAP3, CEBPB, CEBPD, CELF1, CELF2, CEND1, CETN3, CGRRF1, CHD1, CHD1L, CHD5, CHERP, CHMP7, CHN1, CHST15, CIB1, CIRBP, CKS1B, CLCC1, CLCN6, CLIP3, CLN5, CLSTN1, CLTB, CNIH3, COBL, COL4A2, COMT, COPS2, COX11, COX7A2L, CPT2, CSRNP2, CSRP2, CTBP2, CTIF, CTNNA1, CUL1, CX3CR1, CYB561D2, CYB5A, CYFIP2, CYRIB, CZIB, DAAM2, DAD1, DBN1, DCUN1D4, DDAH2, DDB1, DDIT4, DDX24, DFFB, DHPS, DHRS11, DHRS9, DHX30, DIPK1A, DIRAS3, DIXDC1, DLG3, DLGAP4, DNAJB12, DNAJC11, DNAJC6, DNAJC8, DNM1, DNPH1, DPP6, DPYSL4, DR1, DRAP1, DTX3, DUSP1, DUSP14, DUSP3, DUSP6, DVL3, DYNLT3, DZIP3, E4F1, ECI2, EFCAB11, EFCAB14, EFNB2, EGLN2, EGR1, EIF1, EIF3J, EIF3M, EIF4A3, EIF5B, ELOVL4, EMC1, ENC1, ENTPD4, ENTPD6, EPB41L1, EPRS1, ERI2, ETS2, EXOC7, EXPH5, FADS2, FAHD2A, FAM114A1, FAM169A, FAM20B, FAM216A, FANCL, FBXL14, FBXL2, FBXL7, FBXO21, FBXO41, FBXW2, FGF1, FKBP11, FKBP1A, FLAD1, FLNC, FNDC3B, FOXJ3, FRY, FTL, FUT8, FXYD7, FYN, GAB1, GABBR2, GABRA5, GAD2, GALNT11, GAP43, GBA1, GBF1, GCDH, GCFC2, GCLC, GCOM1, GCSH, GDI1, GET3, GLG1, GLRB, GLUL, GM2A, GNAO1, GNB1, GNB5, GNG3, GNL2, GNPTAB, GOLGA1, GOLT1B, GP1BB, GPAA1, GPR88, GREM1, GSS, GTF2F1, GTF2I, GTF3C1, H1-2, H2AZ1, H3-3A, HADHB, HAT1, HBS1L, HCCS, HDAC1, HECTD4, HEPH, HFE, HIBCH, HIGD2A, HLA-DMB, HLA-DQA1, HMGN5, HNRNPA1, HNRNPH3, HNRNPU, HOMER1, HOPX, HPCA, HPCAL1, HPS5, HRAS, HRH1, HS2ST1, HSD17B10, HSP90AA1, HSPA2, HSPBAP1, HSPBP1, HTR2A, HTR2C, IDH3A, IDS, IFNGR1, IFRD2, IFT88, IGFBP3, IK, IL11RA, IQSEC2, IRS2, ITFG1, ITGB8, ITPR1, JOSD1, KALRN, KANK1, KATNB1, KCNAB2, KCNB1, KCND3, KCNJ6, KCNQ2, KDM3B, KDM7A, KEAP1, KHSRP, KIAA0513, KIF3C, KLHL2, KLHL20, KLHL26, KLHL7, KLHL9, KMT5B, KPNA1, KPNA2, KPNB1, L1CAM, LAMTOR5, LARP7, LCMT2, LDHA, LIMA1, LIPT1, LRFN3, LRPAP1, LSM4, LY6H, LYRM2, LYSET, MAD1L1, MADD, MAGOH, MAN2A1, MAP1S, MAP2K4, MAPK14, MAPK8IP2, MARK4, MBD2, MCCC1, MCFD2, ME3, MED1, MEF2B, METTL18, MEX3D, MFNG, MGAT3, MICAL2, MICAL3, MLH1, MLH3, MOCS2, MPC2, MPHOSPH9, MPI, MPZL1, MRPS14, MRTFA, MRTFB, MSL3, MSN, MTA1, MTFR1, MTHFSD, MTMR6, MYLK, MYO10, NACC2, NAGPA, NALF1, NANS, NAP1L2, NBL1, NBPF10, NCK2, NCKAP1, NDEL1, NDP, NDRG2, NDUFAF3, NDUFB8, NDUFS5, NDUFS8, NEDD4L, NEK3, NELL2, NEUROD1, NFYA, NIPBL, NKRF, NLGN3, NLGN4X, NMRK1, NOL4, NOL7, NOP16, NOVA2, NPC2, NPRL3, NRAS, NRGN, NRIP3, NSA2, NSF, NSG2, NSL1, NSMF, NTRK3, NUP133, NUP50, NUP58, NUP98, OAZ1, OCRL, OFD1, OGDHL, OGFR, OGG1, OLR1, OMG, OPA1, OPCML, P2RX7, P4HB, PADI2, PAICS, PAIP1, PAK2, PAK6, PAM, PANK2, PARD6A, PARG, PASK, PCDHA1, PCGF2, PCM1, PCMT1, PCSK1N, PCSK2, PCYT2, PDCD4, PDE4A, PDE4D, PDE6D, PDP1, PDS5B, PEG3, PEX1, PEX12, PEX14, PEX2, PFDN5, PGAM1, PGRMC1, PHGDH, PHKB, PHLPP2, PI4K2A, PICALM, PID1, PIGF, PIGZ, PIK3R3, PIK3R4, PIN4, PITPNB, PKD2, PKN2, PKP4, PLA2G5, PLAAT1, PLCB1, PLCL2, PLD3, PLEKHB2, PLEKHF2, PLEKHO1, PLOD2, PLPP1, PLPPR2, PLS3, POLR2G, POP5, POP7, PPFIA3, PPFIA4, PPIP5K2, PPM1B, PPME1, PPP1R7, PPP1R9A, PPP2R3A, PPP2R3C, PPP3CA, PPP3CB, PPP3R1, PPP6R2, PRKAR2B, PRKCB, PRMT2, PRPS1, PRRC2B, PSMB4, PTCRA, PTGDS, PTK2B, PTPA, PTPN9, PTPRN, PTPRO, PTTG1, PTX3, PUF60, PUM1, PUS3, PUS7, PWP1, RAB3GAP2, RAB6B, RAB9A, RABL2A, RAD23A, RALYL, RAP1A, RAP1GAP, RAPGEF2, RAPGEF4, RASIP1, RBBP4, RBCK1, RBFOX1, RBM34, RBP1, RBPJ, RCOR1, RDX, REEP1, RELN, RGN, RGS2, RHEB, RHOBTB3, RIMBP2, RIOX2, RMDN1, RMDN3, RNF41, RNMT, RNPS1, RO60, ROCK2, RPL12, RPL19, RPL30, RPL5, RPS15, RPS16, RPS19, RPS4X, RPS6, RSL24D1, RTF1, RUNDC3A, RUNDC3B, RXYLT1, RYR2, SAE1, SAMSN1, SAP18, SAT1, SCAMP1, SCAMP4, SCAMP5, SCN1A, SCN3B, SCRN3, SDAD1, SDHC, SEC14L1, SEC23B, SEH1L, SENP5, SERINC3, SETBP1, SFRP1, SFSWAP, SFTPC, SGPL1, SGSM2, SH3GL2, SIDT1, SIN3B, SKIC3, SLC11A1, SLC17A7, SLC1A1, SLC24A3, SLC25A1, SLC25A11, SLC25A12, SLC25A14, SLC25A44, SLC29A3, SLC2A3, SLC48A1, SLC7A1, SLC9A6, SLITRK5, SMARCA1, SMARCD3, SMC6, SMNDC1, SNAP91, SNPH, SNRPN, SNX10, SNX5, SON, SORCS3, SORD, SORL1, SP110, SPAG9, SPG11, SPINT2, SPTBN2, SQSTM1, SRD5A1, SRGN, SRM, SRSF6, SRSF7, SS18, SSBP1, SSR2, SSX2IP, ST6GAL1, ST6GALNAC5, STAG2, STMN2, STOML1, STRAP, SULT4A1, SUSD4, SUZ12, SV2A, SV2B, SYN1, SYNGR1, SYP, SYT1, SYT11, SYT17, TAF1D, TAF6, TBPL1, TCEA1, TCF4, TERF1, TESC, TEX261, TFAM, TFRC, THAP7, THY1, TIA1, TIMM44, TJP1, TLE5, TM2D1, TM9SF3, TMBIM4, TMED7, TMEM165, TMEM185B, TMF1, TMSB10, TMX1, TNFAIP2, TNKS, TNPO1, TNPO2, TOMM40, TPCN1, TPI1, TPP1, TPR, TRA2A, TRA2B, TRAP1, TRAPPC6A, TRHDE, TRIM2, TRIM36, TRIM37, TRMO, TRMT13, TRO, TSEN34, TSN, TSTD2, TTBK2, TTC17, TTC31, TTC9, TTI1, TTLL3, TUBG1, TUG1, TXNIP, TYMS, UBE2J1, UBR4, UCHL1, UROS, USP11, USP15, USP22, UTP11, UTP14C, VAMP2, VAMP3, VDAC3, VEGFA, VGLL4, VIP, VPS33B, VWF, WASF1, WASHC4, WDFY3, WDR26, WDR43, WDR47, WDR7, WDR83OS, WSB2, YARS1, YEATS2, YLPM1, YME1L1, YTHDC1, YWHAB, ZC3H15, ZC3H7A, ZFAND1, ZHX2, ZNF136, ZNF14, ZNF140, ZNF217, ZNF263, ZNF384, ZNF83, ZNHIT6, ZSCAN26, ZSCAN32

Column: 1471-2164-13-12-S1.XLS-incipient_AD-GeneID
Genes (377): ACOT7, ADD1, ADGRL3, ADORA1, ADRM1, AFG2B, AGPAT5, AGTR1, AK5, AMT, ANAPC2, ANGEL1, ANKLE2, ANKRD55, ANTKMT, AP2S1, APOM, APOOL, ARID4A, ARID5B, ARL4D, ARL6IP4, ASB1, ASF1A, ATP6V1F, B3GALNT1, B4GALT4, BAG5, BAG6, BANP, BBS10, BCAP31, BEAN1, BLVRA, BPGM, BSCL2, BSPRY, BTN2A1, BTN3A2, CAAP1, CADM1, CALM1, CAMSAP2, CCDC22, CCDC47, CCDC69, CD24, CD34, CD44, CDC16, CDK16, CEMIP, CENPO, CEP83, CHPT1, CHRNA1, CIAO1, CIC, CKS1B, CLN5, CMTR1, CNOT8, COL3A1, COMMD8, COPA, COPG1, COQ2, CREB1, CRIM1, CTDNEP1, CUEDC2, CUL9, CXCL12, CYP2E1, DAXX, DBP, DCAF10, DCT, DDX50, DEAF1, DENND4A, DGKA, DHODH, DHPS, DHX29, DNAJC10, DNPH1, DPM3, DR1, DRC4, DRC9, DTX3, EDAR, EGFL6, EIF3I, EIF3J, EIF5B, EPOR, EXOSC4, FAIM2, FAM120A, FBXO21, FBXW10B, FUCA1, GAB1, GABRA4, GAP43, GAPDH, GCFC2, GDAP2, GGPS1, GIGYF2, GLIPR1, GLT8D1, GNA14, GNL3, GOSR2, GPN2, GPR12, GRAMD4, GRK6, GRM7, GSDME, GSTM5, H2AJ, H2AZ2, HBP1, HEATR3, HFE, HIKESHI, HMGB1, HMGN4, HMGXB3, HNRNPD, HNRNPK, HPCAL4, HPR, ID1, ID4, IDH2, IL13RA1, IL18, INHA, IRF3, ITGAE, ITGB1BP1, ITPKC, JMJD6, KCNIP1, KCNJ3, KCNJ4, KCNK1, KCNMA1, KCTD2, KDELR1, KDM4C, KHSRP, KIF2A, KIF5C, KLHDC3, KLHL20, KLHL26, KRT10, LARP1, LCMT2, LEFTY1, LGR4, LHFPL6, LIFR, LIN7C, LIPT1, LMCD1, LRRC17, LRRC37A2, LRRN2, LSM5, LYPLA1, LYSET, LYST, MAP1A, MAP2K6, MAPK14, ME2, MECP2, MED16, METRN, MGAT3, MMP16, MMS19, MPHOSPH10, MRPL9, MRS2, MSH2, MTMR11, MYOM1, NANS, NCBP2, NDUFS8, NEB, NEK11, NF1, NFIB, NFIL3, NFYC, NOL7, NPAS2, NPAT, NSFL1C, NUMB, NUP50, NUP88, NXPH3, OGDHL, ORC3, P3H4, PA2G4, PAFAH2, PAIP1, PALM2AKAP2, PATZ1, PCDHGA10, PCDHGA3, PCMTD2, PDIA5, PEX1, PEX7, PFDN2, PHTF1, PHTF2, PIGB, PIH1D1, PIPOX, PIWIL2, PLA2G12A, PLAGL1, PNPLA6, PNPO, POLG, POLR3C, POP5, POSTN, PPIP5K1, PPM1A, PPP1CC, PPP1R13L, PPP6R2, PRMT2IP, PROX1, PRPF38B, PRRC2C, PSMC5, PSMD7, PSMD9, PTOV1, RAB11FIP2, RAB22A, RABL2A, RABL3, RAD51AP1, RALY, RANBP2, RBCK1, RBM10, RBMX2, RBPMS, RDH11, RMND1, RNF103, RNPEP, ROBO1, RUNX1T1, RWDD3, SAFB, SAT1, SAXO6, SBNO1, SDC3, SDHA, SEC14L1, SEC14L2, SEC31A, SECISBP2, SERPINB13, SH3BGRL, SH3BGRL3, SHC2, SIRPA, SKIC8, SLC22A5, SLC39A9, SNED1, SNRPB, SNX15, SORBS1, SORL1, SOX2, SPAG16, SPAG8, SRGN, SRPRB, SRSF10, SRSF6, SSRP1, STK4, STMN1, STRADA, STX4, STX6, SYCP2, TAB1, TAF5, TAF6, TARS1, TASL, TDO2, TFRC, THEMIS2, TLR4, TMCC2, TMCO1, TMED3, TMEM106B, TMEM168, TMEM177, TMF1, TMSB10, TNPO2, TOMM20, TPP1, TRADD, TRAPPC9, TRDMT1, TRIM27, TRIM28, TRIM9, TRMO, TTC17, TWIST1, TXN, TXNDC15, U2SURP, UBXN2B, UFSP2, UGDH, USP15, USP48, UVRAG, VARS1, VPS28, WBP2, WDR19, WDR45, WDTC1, WIPF2, WIPI1, WNT5A, WNT6, WRAP53, WTAP, XPA, XRCC4, XRCC6, YIPF4, ZBED5, ZBTB20, ZBTB39, ZC3H14, ZFAND6, ZMAT3, ZMYM2, ZNF14, ZNF140, ZNF287, ZNF354A, ZNF467, ZNF783, ZYX
